Paper: PMC7048799
Gene lists read by software from the paper's tables and supplementary files (Rummagene). Names were converted to human gene symbols, whatever the organism studied; row order is not kept.

Column: 41598_2020_Article_59930.nxml--Gene
Caption: was similar to that expected, the PAHs and elements were characterized (Tables 3 and **4**)  Primers sequencesNrf2Keap1NQO1HO-1p62LCB3ATG5RPL13A
Genes (5): HMOX1, RPL13A, SPTLC3, ATG5, NQO1
